Source: Rummagene, which extracts columns of genes from supplementary tables. Genes are given as human symbols even where the study used another organism, and not in the table's order.

Genes (49): DNAJC10 RSPRY1 TBCB IREB2 DCAF5 ZNF281 RELL1 SPIDR UPF2 COPS2 MTFR1L BCL10 MYSM1 HSPA1A TNFSF10 YY1 RSRC2 MRPL10 BAG3 ARFGAP2 ZXDC DYNLRB1 LRCH1 VPS72 ZFAND2A DIS3L SESN1 MAP3K1 CREBZF MS4A14 UFSP2 KDM5A NRM ZNF639 TMEM59 EXOC6 STAT3 ARL6IP5 FOXJ2 OSER1 NUP50 SRSF7 HSPA1B ZNF791 VAMP2 HSP90AA1 BORCS6 PAIP2 PAICS
Column: JCE-37-1956-s002.xlsx-TableS1-Unnamed_2; JCE-37-1956-s002.xlsx-TableS1-Unnamed_5

Paper: PMC13576619
